Paper: PMC4251364
Source: Rummagene, which extracts columns of genes from supplementary tables. Genes are given as human symbols even where the study used another organism, and not in the table's order.

Column: jpm-02-00035.nxml--Gene
Caption: frequently mutated genes in melanoma with their respective frequencies of mutation are listed in **Table 2**  Genes most frequently mutated in melanoma. Data from COSMIC database, (accessed on 20 November 2011)GNAQCTNNB1NF2PDGFRAPIK3CAHRASKRASGNA11
Genes (8): BRAF CDKN2A FGFR2 KIT NRAS PTEN STK11 TP53

Column: jpm-02-00035.nxml--Gene_1
Genes (8): CTNNB1 GNA11 GNAQ HRAS KRAS NF2 PDGFRA PIK3CA
